Paper: PMC5496797
Source: Rummagene, which extracts columns of genes from supplementary tables. Genes are given as human symbols even where the study used another organism, and not in the table's order.

Column: v1.xml-Table_2-Gene
Genes (8): ABCA7, BIN1, CLU, CR1, MS4A4A, PICALM, PTK2B, TPBG
